Paper: PMC6312402 (part 3 of 14)
Source: Rummagene, which extracts columns of genes from supplementary tables. Genes are given as human symbols even where the study used another organism, and not in the table's order.

Column: elife-41460-supp2.xlsx-DTKP_1-GeneID; elife-41460-supp2.xlsx-DTKP_2-GeneID
Caption: in most cases more than 90% of bEXOmiRs were recovered upon EV fraction sequencing (**Supplementary file 2**)  Data from all sublibrary screens with bEXOmiR recovery rates
Genes (2331): CHRNA3, RPS6KC1, METAP2, PNKP, PITPNA, IL2RB, PCCB, IL4I1, ALPK3, PYGM, NEK1, NAGK, MAP3K3, SERPINB6, BDH1, CALM2, MAP4K3, AK3, AARS2, MAOB, SUCNR1, PAICS, MYLK3, TAF1, GABRA6, EPHA10, SCN4B, NDUFB5, CAMK1D, TYK2, PTDSS1, CLCN2, LDHAL6B, TAB2, CTSF, CACNA1B, CDO1, GPT2, TTK, XYLB, NEK5, LMTK1, SLC22A8, MAPK8, PTPN7, MAP3K12, FBP1, SCN4A, ACY3, NTRK2, ADRA1A, SCN9A, ENPP1, HSD17B6, WARS1, LHPP, PRKAB1, SLC16A8, SMOX, NDUFA11, CPD, CLPB, SDHA, PRPS1L1, PDE6H, TAAR1, FDX1, FECH, PTK2B, TUBA3C, CD3D, EPHB4, BAIAP2L1, LIMK1, HSD17B11, NT5M, KIDINS220, MMP3, NFE2L1, TAT, PPFIA2, GMPR, FAH, PTPRM, KCNQ3, NR1I2, C4A, STK33, PPP1R3A, PLPBP, CAMK2A, FAAH, PRKCB, LIPA, SPEG, IL3RA, PPP2R1A, SYT2, GAD1, KCNC4, CHRNA7, HTR2C, PCK1, PFKL, RTCA, AKAP4, CTSL, PACSIN1, MMP13, PDXK, TSSK6, ADH1B, CKS2, GLYATL2, ALDH5A1, DROSHA, SPR, S100A2, PPP3R1, FCSK, PDE11A, CDK16, PIK3R3, DCLK2, PKIG, SST, NDUFB6, FADS1, GSS, NGF, HIBADH, SNRK, TXNDC12, PCYT1A, S100G, IGFBP7, GALK1, INPP5A, PDHA2, KCNK6, SYK, KCNMB2, CNKSR1, GPX8, PPP1R14D, PXK, MAP4K1, MAPK11, SLC25A18, DGKH, JAKMIP1, REN, DUSP6, PDHB, PDHA1, EPHA3, MASP2, SELE, ALOX5, SERPINA5, ULK2, CTLA4, JAK1, AGO2, HSPG2, CA9, HRH2, CHRNB3, SLC13A1, PPP1R1A, GLRX2, NSDHL, GNAT1, SDS, CDK20, MMUT, CAMKK2, MMP1, NT5C, MB, EPX, LCMT2, FLT3LG, P3H3, FCER1A, SPHKAP, MET, RABGGTA, PKM, HK2, S100P, AK5, RPL8, ATP6V1B2, RNGTT, GHRHR, ERO1B, SLC25A15, UBA1, MINPP1, NME7, RIPK3, PPP1R16B, SLC18A1, CDK11B, SLCO2B1, RPL26L1, PDE3B, RIPK4, TUBA4A, DRD4, DNTT, GPX7, GLTP, SLC12A3, TRPM6, OPRD1, PRKAG1, TUBA8, PTPN13, SSH3, EEF2K, FOLR3, CYP2C8, OAT, LRRK1, NEK6, MAP2K2, EPOR, G6PC2, DDX39B, CHRNA9, CA6, PAK5, DUSP21, MAPKBP1, GABBR1, KAT5, PPIF, ARF1, AKAP10, PDE8B, GRM8, KCNN4, TLK2, AZIN2, NR1H2, SGPP1, RPS6KB1, F9, GRK2, TPK1, PDXDC1, NRGN, TLL2, C3, HINT1, DDC, ATP6V0A1, NEU1, IRAK2, CA1, MMP19, CPE, ISG20, PPP1R3B, TBXA2R, NUDT9, PACSIN2, AZGP1, INPP5B, SCNN1G, PTPMT1, CLPS, WARS2, CALR, SCPEP1, SIRPA, CSF2RA, PLPP2, SERPINB2, PNMT, GABRB3, P3H1, RENBP, CFB, FARS2, GIT1, LARS1, SPTBN1, CACNA2D2, HPD, ATP5F1A, YARS2, NNT, GSTT2, ARL5B, KCNQ1, SPTLC3, MYLK2, MCCC1, PDXP, PPEF1, PTH1R, EFNB2, C1S, NAGPA, CA3, FTCD, PNP, DPP6, SYTL4, STYXL1, GSK3B, PROS1, GSTA3, PPM1F, PRKCZ, PHGDH, PTPRN, CA5B, GP9, B2M, CHRNG, CACNB3, MAPK15, KCNH7, IYD, KCNJ12, NDUFS4, FER, MTMR4, AMN, ATP6V1A, GUCY2F, IDE, CDKN2A, TTBK1, UGDH, CHRFAM7A, ALPK2, BMPR1B, SLC7A11, PARK7, CDC42BPA, ROCK1, GALE, SLC22A11, MTMR11, TMPRSS15, ITK, HPRT1, ITGA4, PPM1L, HCK, GAK, CHIA, KLK1, PACSIN3, GRIK2, CDK6, GABRA1, KCNK3, ADRA2A, COL2A1, ENPP3, TAOK1, MAPKAPK5, SQLE, TRIM24, GABRD, SCNN1B, RPL37, PTPRG, EGLN2, SPHK1, CD247, TGFBR2, MAT1A, PRG2, CRPPA, FRK, PTPN21, PRNP, MAP3K1, FES, GSTM4, KIF5B, FFAR1, C1QB, PFKFB3, SDSL, UQCR10, NDUFA12, GLS2, VDAC3, VDAC1, VPS4B, CDK8, AGTR2, FGF4, KSR1, TNK1, ALDH1A2, ART1, TBCK, KCNN2, NISCH, CSF2RB, GRK3, SLK, SPTLC2, GABRR2, PTPRD, PCSK1, LIAS, STK24, BTK, MTMR10, MATK, NDUFA5, TLR2, KCNA1, LCT, SLC19A3, FARSB, PRKCI, ATP2A1, HLA-B, ARPC5, PRLR, CTSG, PIP4K2A, PDF, NAGS, AMY1A, CAMP, CEACAM1, CDK5R2, BRD2, GABRE, GPRC5A, HASPIN, ACOX1, CSNK2A1, IRGC, ACP2, BMX, ERBB4, PRKD2, NDUFV2, HS3ST3A1, TSKS, INSRR, FLT4, DGKQ, MAPK12, PPP1R1B, RSKR, PSKH1, PASK, HLA-DRB1, STK32B, MAP3K8, RAN, TRAPPC1, HIF1AN, CDK11A, RPL15, HMOX2, RSL24D1, FARSA, DDR1, CDKN3, RPS6KA5, PAK1, ERN1, CDC42BPG, HNF4G, NDUFB10, PRKCA, XPO5, COQ8B, ACP6, GGPS1, ADORA2B, SLC7A2, PPP1R15B, COXFA4L2, CHRNA2, MOK, DUSP7, BRD3, PTP4A3, HTR3A, HUNK, HARS1, PTPN5, STK36, PIKFYVE, GK2, KCNH2, TNK2, RPS6KA4, NOXO1, ACOT13, RPL3, BRSK1, PAK2, CDKN1A, FGFR3, ZAP70, DMPK, OXCT1, NEU2, SCMH1, OTC, KYNU, CAMK1, CTH, KCND2, SAA1, PSTPIP2, PPT1, SLC1A4, CAST, PPP1CC, SULT1A1, GPD1, ITGA2B, NRIP1, PPP1R2, MAK, DUSP16, GABRG1, PPME1, PTGIS, FNTA, CASR, ZMYND8, CDC14B, CAMKK1, PHKG1, SLC25A10, COX7A1, ACP3, ATR, IL2RG, STK11IP, AKR1A1, HIPK4, INPP5K, GLYAT, PPAT, BACE1, MLKL, LYZ, PRKD3, CASK, RIDA, ADCK2, PTGER3, SLC7A9, PNPO, STRADB, NEK11, GSTA4, UPP1, IRAK4, PLOD1, NQO1, SNU13, PANX1, NMNAT3, IP6K3, ME3, PTGDR, HPX, SYN1, FDXR, SUOX, GRM4, CDKN2B, NTRK1, PIK3CA, GAPDHS, LATS2, ROCK2, LTA4H, KHK, CYP3A5, JAK2, MASTL, RBP1, ACAT2, ADRB3, OPLAH, FYN, PADI3, F10, KCNK2, NEK3, PUDP, GP1BA, MAP3K11, NAGLU, G6PC1, GCDH, ETNK1, TPMT, NMRAL1, RPS6KA1, MAT2A, PPP5C, NRK, LIMK2, PARS2, STK32A, UGT3A1, B4GALT2, CD46, UGP2, PPIB, GLRX, DBI, TUBB, PLAUR, TNNI3K, RBKS, PTPRC, PIK3AP1, DGKZ, PLA2G1B, CTDSPL, PNLIP, AGXT, ARPC3, PTPN11, PDK3, TRAPPC6A, CSNK2B, DAO, PPP4C, POMK, TPTE2, FST, MVK, NR1H3, IGSF10, TFPI, MST1R, HLA-A, PDK2, CTNS, KCNJ1, PPP2R5A, RIPK2, PKIB, L3MBTL1, PRKAR2A, GCSH, ULK1, GABRB1, CDKN2D, SDF2, PTPRB, TAOK3, SSTR1, DCK, SLC6A5, TRIB3, GKAP1, CIB3, KRT7, PTEN, CHRNE, RABGGTB, COX5A, MAP3K6, BRAF, SPIRE2, CD55, AKAP11, IDH3G, AK4, CD1D, SCN5A, PDE1B, SLC25A4, YARS1, TST, SIGLEC1, FOLH1, GABRA5, SLC7A1, PTP4A2, MMAB, PTPN18, RDH12, LCN2, HNRNPA2B1, P4HB, CLEC3B, NEK4, SLC16A4, AKT3, PADI1, BLVRB, ILKAP, CSNK1A1, NRBP2, PRKRA, EN2, GRIN1, TRDMT1, ABAT, MAP3K5, PEAK1, POR, DLG4, MERTK, SOAT2, CA5A, EEF2, PANK2, CYB5A, CHIT1, NDUFB9, PCYT1B, SLC32A1, DGUOK, EPHB2, SHMT1, ACVR2A, STK39, NLK, CRP, GLUD1, IBTK, CLK2, PPP2R5B, DRD5, OGFOD2, GSTO2, PRKG1, SCN2A, SLC6A7, DCLK1, IGF1R, COX7B, SGPL1, REG1A, TK2, CDKL2, PIM2, PPP1R10, RDH5, ARAF, PKN2, DLAT, RALA, NARS2, GUCA1A, F11, SLC6A9, GSR, RAB8B, OAZ2, MTMR7, HACD2, ACP1, VAMP7, FCRL2, P3H2, GLUD2, NUAK1, CKS1B, ECE1, LTA, GLT6D1, ABCG1, STRADA, VWF, ACVR1, CDK7, AMT, CERKL, PRKCD, SLC6A4, THNSL1, CD33, P4HA2, NPR3, TLR8, CAMK2G, CHRNB1, ACVRL1, NMT1, MTR, MMP17, PPP1CB, CERK, GLDC, SLC25A2, MARK1, STK38L, SCN3A, LIPF, IRAK3, ESRRG, KRT12, ENPP2, KCNN3, LCMT1, SLC6A8, ATP5F1B, HGS, KLK6, MAPK3, HPN, CLCNKA, AMHR2, EXTL2, DYRK4, ITPKB, OXCT2, CYSLTR1, CKM, ACTA1, NARS1, PTGER4, DUSP11, MTMR12, FPGS, CHEK1, PVALB, PGK1, KCNN1, NPPB, STK40, BRDT, PIK3C2G, MGAT1, PSMA2, MMP16, CDK4, MAPK8IP2, HTR4, RNASE4, SRC, APOH, EIF2AK3, PRKAA1, CCR5, GSTA2, JAK3, EXPH5, CD3E, PTP4A1, COMTD1, RAB27A, DUSP22, CLPX, AK2, TBC1D10A, PREP, HBG1, C5, VRK2, PMVK, STK35, APCS, DRD3, AKAP8L, PLK2, PIK3R1, F2, PTPRS, AKAP7, ST14, MYO1D, SOD1, MAP2K6, ACE, EGFR, S100A1, ACACB, AANAT, LMTK2, KIF3B, TESK1, EIF2AK1, PDE7B, RDH14, SV2A, TEX14, SLC12A4, SLC1A6, TRIB1, PRDX5, NR3C2, SLC16A1, PDK1, DECR1, OXTR, RPL19, CSAD, PLEKHA1, GRIK5, AURKA, IL6R, CTDNEP1, PLPP3, ASS1, MC2R, BBOX1, KCNMB4, DGKA, RPS6KA2, SCN11A, HRH4, OAS1, GUSB, PRDX2, GRK4, UROD, IDH3A, CHRM2, TRAPPC4, HTR1A, LCK, ACAT1, STK11, ARF6, LAMTOR3, PDE8A, PTPRO, VKORC1L1, CDKL3, PAM, BLVRA, CDKN2C, MTM1, CDC25A, P2RY2, MAP1A, DARS1, ALDH3A2, SYT7, CRYZ, MKNK1, CSNK1A1L, FCGR3A, PFKM, STK26, SCYL2, CDK3, UCK2, TACR1, RAMP2, SGK3, HTR1E, NDUFA8, F7, HADH, CTDSP2, PPP1R3D, SKP1, ENPEP, TXK, SLC16A6, PHOSPHO2, MUC2, TNNI3, HAGH, DLD, ACVR1C, CYB5B, MMACHC, DRD1, DCPS, RAMP3, ATP8A1, DUSP2, DUSP10, NDUFB4, NDUFA2, AVPR2, BST1, STK31, PTPN4, SLC16A2, FBP2, TUFM, CNKSR3, ABCC2, TPD52L3, ATP2C1, ACE2, PINK1, ITGAL, CROT, DDAH2, CDK12, S100A11, TBC1D10C, PTGER2, NDUFS8, TSPO, PDCD6IP, PGD, CEL, GABRP, MGST1, B4GALT3, SLC2A2, IP6K1, MAST1, F13A1, PIK3C2A, PURA, ITPKA, SPRYD3, MTAP, PARP15, PPP1R14C, MTMR9, MCCC2, CD209, RET, PPIG, KCNK9, CSK, ELP1, KAT2A, CHRNA6, CYTH2, SSTR2, PPFIA4, GPX1, MED1, TSSK4, SRPK3, PLOD2, VAMP2, PLEKHA4, TARS2, TRIO, GART, SLC25A13, CYTH3, SEPSECS, P4HA1, STK17A, AURKB, PPP2R2A, GLS, IRAK1BP1, TARS1, PTS, GAA, CTSS, TBXAS1, ESD, SBF2, HTR1B, CYP2C9, PPP3CC, SMPD4, PTPN9, ATP5F1C, PRODH, DNASE1, MAST3, ADAMTS5, GPX3, PPP1R14A, PRKCH, RPL23A, SORCS3, LHCGR, CYB5R1, ANXA3, SLC8A1, ME2, PTPRJ, CMA1, ITPKC, BMP2K, MAPK4, G6PC3, FASTK, TAP1, NMNAT1, PPP2R2B, SEC14L3, FCER1G, CKMT1B, MAPKAPK2, TRIM28, ROS1, P2RY12, ACY1, CHMP4C, TNNC1, MAPK8IP1, RAB7A, LSM6, PPP1R3F, GRIK3, HIBCH, GCAT, SKP2, DHODH, RETSAT, CDK10, FADS2, NTSR2, SIK2, NDUFS6, CAMK1G, LRRK2, CDK1, DUSP3, DHRS4L2, PTPRR, OGFOD1, ACADS, CHRNB2, TRAPPC2, NQO2, OAZ3, MGST3, STKLD1, DNPEP, LCTL, CD86, PI4KB, THAP12, CDK18, CALM3, BMPR1A, COX5B, CALM1, ALDH1L1, SACM1L, LPL, TRPM7, PRX, PTPA, RAB5A, SMS, SLC16A7, CAMKV, APOE, CACNB4, CSNK1G3, CPO, PIM3, B4GALT1, CD4, GET3, PDE10A, CYP2C18, MYH7, PNCK, LTK, MUSK, CAVIN3, PPM1M, MTOR, CLC, CACNA2D1, SLC7A4, NADSYN1, TUB, UQCRC1, C8G, MMP7, THRA, CDC14A, DUSP12, CSNK1D, RAB11A, ISYNA1, MAGI2, PFKFB2, NCAN, TPH1, LCN9, MTMR1, NDUFA10, MBL2, FGFR4, NFS1, EPHA7, PRKACG, IFNGR2, ALDH9A1, PPM1E, TF, BLK, CHRM4, PLAU, ADRA1D, SBK2, M6PR, CD3G, TREM1, PTK2, INPP1, DGKD, PPP2R3B, UCKL1, GNGT1, SHMT2, C1QC, HSD17B10, NUCKS1, GBA1, CHKB, AKAP13, GABRR3, PLK3, LIPJ, CYGB, GRK7, SSB, SLC22A5, PDE3A, PPEF2, SLC12A1, SMG1, BPI, AMY2A, MAP2K3, ALDH1B1, SUCLG2, CA14, SCLY, AKAP3, GUCY2D, PDK4, MMP8, NEK10, SLC25A6, SLC6A3, RIPK1, MADD, NPY2R, ACVR1B, PTPDC1, EPHB3, AKAP1, ATM, GFER, COMP, GLRA1, ALDH4A1, PRDX6, PTGFR, ATP6V1C1, EPS8L1, SLC12A7, EIF2AK2, PCTP, PPP2R3A, POMC, MAN1A1, GNMT, MAPK7, GPX6, MKNK2, EPHA4, SNAP25, MAN1B1, HAO2, STMN4, MAP3K10, PPP1R12B, PPP2R5E, NTRK3, CDKN1B, CA7, CINP, CDC42BPB, CAMK4, SMPD1, ACP5, SLC25A12, PIGA, PIP5K1B, WNK2, LPA, PI4K2B, GYG1, HTR7, FGB, PKDCC, GATM, PIP5KL1, YES1, MAPK13, ADRA1B, GADL1, PPFIA1, SIGMAR1, CKMT1A, ARL3, TPI1, MARK2, BEGAIN, SI, NME1, DYRK1A, PPP1R9A, SNAP23, MAPK6, SFTPD, HSD17B8, ACAN, AXL, HTR6, GABRA3, PYCR1, HTR2A, CLK3, EPHA8, SERPINA1, MARK4, PPP1R8, ATOX1, GALNT1, HMGCR, HPGDS, ALDH3B1, MYLK4, CIT, MAP2K5, CANX, KCNJ6, ACAD8, C1QA, MELK, PLK4, MTMR14, PYCR3, ANKK1, CASP7, PTGIR, LGALS9, DHPS, MME, GNG2, RARRES1, MMAA, RIOK3, MAPK9, NMT2, BCKDK, GK, PIK3R2, ABCE1, PTPN12, IRAK1, HMGCL, PDGFRB, CDK2, RYK, GALK2, PIK3CG, COX6A2, NID1, PLIN3, NCOA5, HRH1, UAP1, SLC25A20, PKLR, PTPRK, PTPRF, UQCRB, ACSS2, ACCS, SLC1A3, PON1, PRKCE, FSHR, DHRS4, NDUFV1, MAP4K4, CKMT2, TRAF3IP3, CYP4A11, KCNJ3, DUSP19, MSRA, DSTYK, CA11, OPRM1, CHM, CHRNA5, ASPA, PPP2CA, AKAP12, PHKA1, PTPRA, AKAP6, ODC1, CD52, CHRM5, FXYD2, TUBA1B, MAPK1, RAB11B, GRIA1, PGA3, KSR2, PPM1B, TSSK3, SLC9A1, TNIK, GLP1R, KALRN, SLC12A5, FCGR3B, CPA1, STK17B, PPP1R7, PPP1R12C, GRIN2C, AMY2B, STK4, ETNK2, GRIK4, CBR1, PANK4, CKB, PTPRZ1, DAPK3, TBK1, LDHAL6A, MAPK14, GSTK1, AK1, KARS1, FN3KRP, MTNR1A, LAT, DAPK2, STK32C, TP53RK, H6PD, PPFIA3, SLC25A29, TMLHE, PPA1, CPS1, PPTC7, AKR1B1, ERBB2, SCARB1, GLIPR2, ATP1A1, ARPC1B, CA2, SRMS, TLK1, SCN1B, CFD, ABL2, PTPN14, FLT3, GCK, CDKL4, GRID1, CSNK1G2, TCN1, RPL23, KRT8, OPRL1, CA10, SERPINB3, CEACAM5, SMPD3, MAP2K4, MTMR3, RPL13A, CYP2D6, GRIN3A, YKT6, CUBN, SARS1, PRP4K, BHMT, MTMR2, SRPK2, KDR, ILK, SDCBP, GCH1, PPM1D, AAK1, TESK2, SUCLA2, DCLK3, PSAT1, SLC7A3, LRAT, CP, PGAM2, UGT1A9, PRKD1, GSTA5, FGG, PDIK1L, MYLK, PCBD1, DARS2, PTDSS2, NPR1, PFKFB4, SPINK6, AKAP5, GUCY2C, PDE7A, PAEP, PLA2G2D, CHRNA1, TFF2, C17orf75, GNB1, CCL8, CACNA1I, ANXA2, CDC42SE2, CAVIN4, PYGL, KIT, DUSP23, IP6K2, NRBP1, RDH13, MTMR8, DYRK3, ADRB1, HCRT, CRB2, FLT1, GCGR, ADK, CYSLTR2, GDI1, PYCR2, S100A4, PVR, QDPR, UGCG, MAPKAPK3, SGK1, PRKAG2, BGLAP, HTR1D, GLYATL1, SIK3, MMP11, BMPR2, CARTPT, IKBKB, NAPB, STAM, ABCC8, CACNA1C, GLRA3, EPHB6, DUSP18, RPL10L, SULT1B1, CDK15, PDP2, RPS6KB2, GRIN3B, VKORC1, EPM2A, PTPRE, KCNH6, BPHL, RDH8, PPP1R15A, TUBB1, RPS6KL1, UCK1, GNLY, HADHA, ABCC9, PIK3R4, ACP4, IARS1, PIK3R5, HTR2B, TNFSF11, SLC1A1, EFL1, CD80, CTSH, LRP1, SLC12A6, CMPK1, ALPG, PPM1G, KIF1A, SLC12A2, TRPM8, PRKCG, GRID2, TSG101, GABBR2, SULT2A1, HDC, PPIH, CDKN1C, PPP3CA, PPCDC, SCTR, FN3K, MARK3, PIP5K1C, SNX3, EHHADH, CDKL1, TNFSF13B, ENO3, NDST1, TAS1R2, PIP, PPP4R1, PLCL1, MPRIP, NDUFC2, CHKA, ZFY, PTPN3, PPP1CA, EPHA6, TBC1D10B, NEDD8-MDP1, ASGR2, PKMYT1, CNR1, LTC4S, ACSL1, GLA, NEK9, RNASE2, ADSS1, CDC7, HEXB, KCNJ11, DOK1, TRPV3, COX7C, MGAM, PPP1R1C, CILK1, FGA, ACHE, CDK5R1, CALY, CLK1, GM2A, HSPB8, VDAC2, WDSUB1, KCNMB3, CDKL5, ALAS2, LGALS2, CFL1, TRAPPC5, SLC16A5, PPP6C, OXT, PRKAA2, CACNA1D, RNASEL, EPHB1, CCKAR, AKAP14, STK16, CHEK2, HIPK3, GRM7, PDPK1, MTFMT, DSTN, MMP20, TRAPPC3, SYNC, KCND3, MYL12A, MTMR6, KYAT1, RNASE3, PSTPIP1, F5, PAK4, ATP4A, CFTR, CAMK2N1, NME4, TRIB2, SERPIND1, VRK1, HNMT, LY96, INPP5E, GABRA2, RLBP1, MCOLN3, CAMLG, HBB, STYK1, BAG1, RXRG, FNTB, GZMB, TMIGD3, TEK, PTPN2, PRSS8, CSNK1G1, PKIA, TUBB3, AHCY, B4GALT4, CA4, AKT1, DICER1, PPM1A, ALPI, ITPA, PI4K2A, ASRGL1, SCN2B, PPP3CB, NUAK2, INS, SLC13A3, DGKE, DYRK2, ARPC2, TYRO3, VTN, DAPP1, IL11RA, MMP26, HLA-DQB1, ACADSB, HTR1F, DBF4, GLRB, LATS1, DBH, CS, ALDH3A1, MS4A2, MYL6B, GAPDH, MAP3K9, CSNK2A2, PTGS1, PHKB, KDM5D, RPS6KA6, PICK1, EPHA1, SPTLC1, EDA, GABRG3, GGCX, NSF, PADI4, PTPN22, ROR2, HK3, SORD, PPIC, DOLPP1, STK3, BRD4, SIRPD, PTH, WNK1, MYO3A, CBS, CDK19, ADORA2A, DGKB, TRPV1, ALPL, KRTAP5-3, ADCK1, ENOPH1, MINK1, ITPK1, STX5, ALLC, PROZ, PRKACB, STYXL2, CYC1, MMP25, PIK3CB, C4B, PHOSPHO1, PRKG2, TGM2, PPP2R2D, MAST4, MTTP, DRD2, PDC, PFKP, DPP4, SCNN1D, RFK, TSSK2, DGKI, CLPP, SCYL1, MTRR, CDH5, DDAH1, HAL, FABP6, PAPSS1, S100A12, ELOVL4, AFG3L2, TWF1, NDUFS5, SLC36A1, MAP3K13, NME1-NME2, TPSAB1, PLK1, GNRHR, PRKAB2, GLP2R, RPS6KA3, PIP4K2C, GRK6, STK38, ULK4, AKAP9, CHUK, NDUFV3, BUB1, RAB9A, KYAT3, LMAN1, CA13, CDK9, GCA, PPP2R5C, SIGLEC7, CDA, INPP5J, EPHX2, SIK1, TGFBR1, CACNB2, MAP3K4, TLR7, PTGR1, RARG, KCNE1, GSTO1, GRK5, KCNMB1, ACYP2, PIK3CD, SCN10A, CHRNB4, MAP3K15, TPSB2, PDE4C, PTPN23, GRIA3, HCN2, LMTK3, NADK, ACSL3, PTGER1, EPN1, PGGT1B, C1R, PIPOX, GK5, SCYL3, IFNGR1, CAPNS1, PISD, PI4KA, RCVRN, SLC1A2, DDR2, PHYH, UBC, RIOK2, SERPINC1, SCGB1A1, SFTPA1, DUT, PCMT1, IFNAR2, NDUFB7, CPT2, SLC25A5, NDUFB1, KCNK1, DTYMK, NNMT, HACD1, STK25, PFKFB1, SRR, PANK3, DHCR7, FOLR2, S100A7, PHKG2, RPL11, RYR1, ADH5, CIB2, PTPRN2, PPP2R1B, GRK1, PFAS, CRYBB1, AASS, CSNK1E, TRRAP, FTH1, EGLN3, MMP27, SAR1B, GMDS, AGXT2, CLK4, GARS1, UQCRQ, BRSK2, EARS2, VARS1, EPHA2, UHMK1, AURKAIP1, SGK2, PSAP, AVPR1B, IARS2, MTNR1B, GPR18, PPP1R9B, INPP5D, ADORA1, PDP1, CPB1, MAP3K19, ROR1, MAP3K2, GRIA2, MAPKAP1, PTPN1, CUTA, CACNA1S, TH, ACSL4, NDUFS3, ELANE, SLC6A2, CELA2A, AK8, SUCLG1, RAB27B, NDUFA6, NT5C2, ANXA5, GFUS, MAST2, PAK3, BDKRB2, CHRNA10, QPRT, PTPRH, PPP1R13B, TRPA1, SSH2, PBK, BCHE, NPC1L1, GOT2, CTRB1, AKR1B10, PRKX, MAP2K7, AK7, GIT2, DGKG, OPRK1, MMP10, PDLIM5, SLC16A3, PROC, MAP4K5, TNS2, IDH3B, ALAS1, SBF1, MYO3B, MAP3K7, PTPN6, AKAP8, PPBP, MAP4K2, PIK3C2B, GNPDA1, PANK1, DPEP1, CHD1, FGFR2, PIM1, AURKC, PPP1R12A, MTHFD2, PKN1, DCD, GSK3A, PIP5K1A, SELP, SLC18A2, PKN3, PRKAR1B, KRTAP5-2, AADAT, PECR, PLA2G7, ULK3, RAF1, BHMT2, RAB35, PDE4B, PRKDC, NPR2, SHPK, RAMP1, PADI2, SHARPIN, CACNA1A, TK1, MGST2, LTF, CDC25B, HAO1, FGGY, MCFD2, TWF2, ARL1, EPRS1, SPHK2, VRK3, PRKCQ, CELA1, CACNB1, TYR, CGA, NME6, GLUL, NME3, CAMK2D, GPX2, WNK4, INPPL1, PPARD, LARS2, IL5, CA12, LAP3, SSTR5, CTDSP1, NEK7, CAT, CHRNA4, GNE, MMP24, CSF1R, SBK1, ALK, MOS, GOT1, TAOK2, NDUFC1, TNNC2, PDE9A, S100B, OGDH, ADAM33, PRKACA, PSKH2, GLRA2, PDPR, EIF2AK4, CES1, ABL1, NEK2, NME5, VAMP1, F3, S100A13, CXCR1, TXNRD1, PAPOLA, ETFDH, HIPK1, ACVR2B, TOP1MT, GRIN2D, CDK17, CHRM1, EGLN1, RIOK1, NDUFAB1, RXRB, TRIM33, AADACL2, PSPH, FGFR1, PGLYRP3, TRAPPC6B, NDUFS1, PRKAG3, MAN2A1, MS4A1, INPP4B, LYN, HK1, ERBB3, CXCL10, PDGFRA, PGK2, KCNQ2, MAGI3, QPCT, CDK13, SEC14L4, MAPK10, METAP1, ADRB2, INPP5F, AARS1, PPIA, MR1, PMP2, BCAT2, PTK7, GABRB2, ARHGAP26, COX8A, SLC1A7, DAPK1, PCSK2, GRM2, HLCS, MAPK8IP3, LALBA, PPP2R2C, KCNMA1, COQ8A, LGALS7, PIK3C3, ADCK5, P4HTM, SLC23A1, PHPT1, SLC22A6, CTDP1, VTA1, SCNN1A, PDE6G, RORA, NDUFS2, MAP2K1, NR1H4, PTGR2, GABRA4, SLC6A1, NAGA, ERN2, MMP21, GABRG2, CAMK2B, FPR1, EEA1, TTBK2, NPSR1, CHRND, SNRPA, KCNJ8, FGR, PHKA2, SEC14L2, PLPP1, SRPK1, LGSN, LDHC, DYRK1B, STK10, DUSP8, AGTR1, PLA2G2E, CTSK, HMGCS1, ALPK1, DCXR, TYROBP, PRKAR1A, PRKAR2B, CTSV, ZC3HC1, CA8, SOAT1, RXRA, LSS, RPIA, TAF1L, PAH, KCNJ5, SLC13A2, CDK5, DCTD, TIE1, SLC29A1, WEE1, GPX5, DHFR2, CANT1, HIPK2, SLC22A4, ALDH18A1, GABRR1, DPH5, ARPC4, FTL, CRAT, HSD11B2, TTN, ARF4, GALM, ELSPBP1, CDK14, WHR1, GUK1, PTK6, AKT2, RDX, PLOD3, OXSR1, BCR, HSPA5, ADH4, SLC5A6, TAB1, PRSS3, SH3KBP1, NEK8, CMAS, SLC3A1, GAD2, SIRT3, NDUFA9, PPP1R11, SLC7A8, SLC25A22, KCNA4, LIPT1, NDUFB3, F2R, NDUFA1, HS3ST1, YBX1, NGB, CDC25C, HSD17B7, EPHA5, SCN1A, MYH14, TUBB2B, ARSA, ADH1C, OBSCN, ADRA2C, PPP1R3C, SLC19A2, TEC, SLC1A5, AVPR1A, PFN2, CRH, CD1A, MOCOS, CNR2, APRT, INSR, WNK3, PPP2CB, CAPN1, TSSK1B, PFN1, HLA-DQA2, CHRM3, DUSP15, PRSS1, CACNG1, BUB1B, NR1I3, CCT3, ACTR2, HRH3, IMPA1
